Paper: PMC10806140
Source: Rummagene, which extracts columns of genes from supplementary tables. Genes are given as human symbols even where the study used another organism, and not in the table's order.

Column: Table1.xlsx-Sheet1-Table_S1_GLANT_primers_of_real_time_RT-PCR
Genes (14): GALNT1 GALNT10 GALNT11 GALNT12 GALNT13 GALNT14 GALNT2 GALNT3 GALNT4 GALNT5 GALNT6 GALNT7 GALNT8 GALNT9
